Paper: PMC5735185
Gene lists read by software from the paper's tables and supplementary files (Rummagene). Names were converted to human gene symbols, whatever the organism studied; row order is not kept.

Column: 41467_2017_1200_MOESM8_ESM.xlsx-overlap__37-Unnamed_1; 41467_2017_1200_MOESM6_ESM.xlsx-Sheet1-Unnamed_4
Caption: Supplementary Dataset 5
Genes (282): KISS1R, HSD11B1, ACTN1, TNFSF15, SERPINE1, CCN4, SERPINB1, NEDD9, ATP1B1, CACNA1C, NYNRIN, SESTD1, SQOR, FSTL3, TGFBI, PENK, EGR2, ABTB2, IFITM3, TAC4, BMAL1, FMNL3, UBE2Q2, P2RY2, SLC39A13, ITGA11, LATS2, SLC41A2, HYAL1, NKAIN2, ARSG, ACE, TLL1, GLP1R, CCN1, B4GALNT3, CTSD, FOXS1, TBX18, NFATC4, PRRX2, ANGPTL2, CCND1, MICALL2, TEC, MAFK, LIMS2, NUAK1, KIF1A, ATP1A2, DACH1, NR1D1, PPP1R14A, TM4SF1, SLC1A3, PPBP, PLA2G4A, IFNGR2, IL36R, PLSCR4, EMCN, NOD1, RET, SLC15A1, CX3CL1, CAPG, NNMT, RGS16, LRP1, IGFBP5, CD300LB, TMEM158, TSPAN17, ITPR1, COL15A1, OAF, KLHDC8A, CLDN15, CMKLR1, EMILIN2, DGKG, ITGA10, LOXL4, RUSC2, NKD2, TTC39B, ACTG2, ENTPD1, HTRA1, SERTAD2, RNF19B, LOXL3, SMAD6, MXRA8, CDKN2B, HBEGF, FBLIM1, BHLHE40, CCDC80, CNOT12, DCN, PORCN, FOSL2, ENTREP1, AMOTL2, PDE7B, MOXD1, MB, FXYD5, CCL7, NUP210L, DDAH1, IFRD1, MAP6, ENDOD1, PPP1R13L, ANKH, RASGRP3, FHDC1, GALNT18, EML1, NRP1, TRAF1, LRTM1, ZC3H12A, CRY2, FSTL1, HCK, TGFB2, STEAP3, SETD7, LRRC32, ANXA8, FRK, ADAMTS12, RORA, CCL2, FICD, STEAP2, NOX4, CAMK2A, SORBS1, SH3RF2, TBC1D2, CDH5, DPT, LIMK1, PCSK6, ARRDC3, GJB3, CCL17, ADAP2, ITGAV, PDE8B, GADD45B, MGST1, TF, ZDHHC14, NR4A1, PDE2A, SNX7, NGF, GAS6, LTBP2, AMPD1, GPR176, PDIA5, PDZRN3, DCUN1D3, RELT, PDE3A, ZSWIM6, LRIG3, KIAA1671, GPR149, SLC6A12, JAG1, P4HA1, RDH10, THNSL1, TFPI2, PLET1, HSPB7, FGF18, PPP1R27, INSIG1, NPTX1, CA13, C1orf198, RND1, OSTM1, LHFPL6, S100A4, SCAMP5, FOXF2, TWIST2, MFAP5, CD34, SHROOM3, BACE1, COL1A1, THBD, SLCO4A1, CGNL1, ABCG1, ATP9A, RBM47, TMCC3, SMAD7, FNDC3B, PALMD, RAB3B, RAB21, EPHX1, MYLK, RASSF8, SNX9, TMEM59L, EPHB6, PRKCA, ANXA3, PTCHD4, SLIT3, IRF5, UNC13C, NT5E, TGM2, FABP7, BMP1, GBP6, FGF10, CSF1, MAN1A1, TECRL, HOXC13, NDEL1, FGF7, MGLL, TSLP, MSRB3, NBEAL1, MRTFA, DERL3, FBLN2, PGF, PTGS2, TIMP3, LGALS9, POR, EREG, MGP, DOK1, ABCC1, SNX18, GREM2, TTYH1, PKP1, TAGLN, APLN, PEAR1, PLEKHG3, GFPT2, STC1, NCALD, ADAM12, MRC2, CREB3, CSGALNACT1, FXYD1, PTGS1, FGF2, NUPR1, MEOX2, CNN1, PLXDC1, MYOT, SERPINB6, ITGB8, IGFBP7, TNFRSF11B, IL17RA, IER5

Column: 41467_2017_1200_MOESM4_ESM.xlsx-Table_S1-Choi_et_al_2016_DUX4_up-regulated_targets
Caption: doxycycline inducible promotor against suitable controls, as described by Choi et al.34. We identified 2**1**  Supplementary Dataset 1
Genes (186): LPAR4, MARCHF3, PABPC4L, ZSCAN5C, DIPK2A, KCNJ2, GPBAR1, MRPL49, DOP1A, LRATD1, EOMES, RAB11FIP2, RAB8B, KITLG, FGD6, RFPL1, NEDD4L, ZNF217, ZIC1, PTGFR, MRAP2, HBEGF, PTGER4, PMAIP1, RASSF9, RAB27B, PARP9, BTG1, CEBPD, EDNRB, STK38L, AVPI1, PSPN, NDEL1, CDKL5, ZNF705A, LIFR, PRAMEF7, FAM171B, SLC12A2, MBNL2, RBBP6, TRIB1, PRPH2, IFIT3, PNP, CDYL, CDKN2B, TOPORS, RGS4, KLHL41, FGF7, SNX16, CPEB4, LRRC8C, VGLL2, SYNJ1, SPTY2D1, PRAMEF2, OSR2, WDFY1, GTF2B, TRIM43B, FLRT3, PLEKHM1, MAML2, SERINC5, CALCRL, TMEM100, PRAMEF1, CLDN1, SLC40A1, ZSCAN4, PDGFRA, ARID5B, CLK1, GALNT3, PEG10, GNAI1, AMACR, PRAMEF12, MID1, KCTD4, DENND2C, ZXDB, RGS2, GNG2, H3Y2, RFPL4B, RAPGEF2, TMEM244, SPRY2, ARHGEF3, FAM13A, PELI1, CH25H, IFIT2, SOX4, RBMXL1, RORA, TRIM43, C21orf91, HSPB3, RICTOR, APPL1, KDM4E, TRAF1, UBL3, NFYA, POLR1B, HOXB9, NUDT4, GTF2F1, ZNF91, GEM, ZC2HC1C, PCDH7, ANKRD50, ELAVL2, KIAA1217, NRBF2, SRSF8, HTR2A, CWC15, PLSCR1, PELO, ZNF608, CCDC190, RFPL2, LMO4, EVA1A, METTL8, TCF12, RAP2B, SAT1, ST8SIA4, TRPS1, BAMBI, ARHGAP28, KDM4F, ZNF654, SPATA13, CDON, GASK1B, STAMBPL1, DBR1, KLHL15, PRAMEF8, SIM1, ZNF622, PHACTR4, TLE4, USP29, TIGD4, PRAMEF14, KBTBD8, PRRG4, OXR1, TENT5A, ZNF214, PCDH10, PANX2, HIPK1, AHR, MFSD11, MYLIP, ATP11B, DUXA, ETV1, RBM7, STIM2, ZNF705G, NXF1, SULT1B1, SIAH1, SHC4, ZC3H11D, TNFAIP6, SASH1, ARL4A, CBLB, LRRC8B, FAM241A, NCOA7, SAMD9L, PCDH18

Column: 41467_2017_1200_MOESM4_ESM.xlsx-Table_S1-Unnamed_1
Caption: doxycycline inducible promotor against suitable controls, as described by Choi et al.34. We identified 2**1**  Supplementary Dataset 1
Genes (176): SERINC5, PTGER4, RAB11FIP2, RBBP6, DBR1, ZNF705A, GALNT3, RICTOR, DUXA, PNP, IFIT3, ZNF608, EDNRB, CBLB, ATP11B, AMACR, PABPC4L, RGS4, NUDT4, RORA, UBL3, FAM171B, NFYA, SULT1B1, STK38L, PLSCR1, STIM2, TOPORS, TENT5A, PCDH10, WDFY1, MYLIP, POLR1B, NEDD4L, ZC3H11D, CDON, GNAI1, GTF2B, METTL8, EVA1A, RFPL2, ZC2HC1C, PELO, FAM241A, APPL1, KCNJ2, RBM7, KCTD4, ST8SIA4, KLHL41, TRIB1, CDKN2B, OXR1, RAB27B, KIAA1217, HOXB9, HIPK1, ZNF217, FLRT3, VGLL2, SPATA13, BTG1, PMAIP1, SLC12A2, SPRY2, PRPH2, DOP1A, CDYL, ZSCAN4, PRAMEF2, AVPI1, PDGFRA, PTGFR, LRATD1, PELI1, PRAMEF7, USP29, CPEB4, GPBAR1, SPTY2D1, LRRC8C, GTF2F1, RAPGEF2, PARP9, NXF1, KLHL15, MID1, PANX2, CALCRL, ZNF705G, CLDN1, NDEL1, KDM4E, SYNJ1, SNX16, SLC40A1, FGF7, NCOA7, ZNF654, FAM13A, LIFR, PSPN, CEBPD, PRRG4, SIM1, HTR2A, SAT1, LRRC8B, BAMBI, ZXDB, AHR, ZNF214, HBEGF, STAMBPL1, IFIT2, SRSF8, TNFAIP6, TRAF1, MRPL49, RBMXL1, HSPB3, CCDC190, ARHGAP28, CDKL5, SHC4, GASK1B, SOX4, ARID5B, CH25H, RFPL1, LMO4, TRIM43, MFSD11, FGD6, PRAMEF8, SIAH1, PEG10, MAML2, TCF12, KBTBD8, TIGD4, PRAMEF1, NRBF2, RASSF9, ANKRD50, TMEM100, CLK1, RGS2, TMEM244, DENND2C, GEM, ZNF622, ARL4A, ARHGEF3, ELAVL2, RAP2B, TRPS1, MBNL2, PHACTR4, GNG2, SASH1, PRAMEF14, SAMD9L, RAB8B, PCDH7, RFPL4B, LPAR4, CWC15, EOMES, PCDH18, MRAP2, PRAMEF12, TLE4, ETV1, KITLG, ZIC1

Column: 41467_2017_1200_MOESM7_ESM.xlsx-overlap__36-Unnamed_1
Caption: top 100 enriched gene sets for the PAX7 targets are presented in Supplementary Data **4**  Supplementary Dataset 4
Genes (302): MC4R, SYCE2, SEMA6B, KIF15, IQGAP3, SLC25A13, CDC45, MTHFD1L, CENPI, IL18RAP, IGSF3, MYH10, H2AC11, KIF20B, TK1, FOXM1, H2AC15, CCNA2, VAT1L, DTL, AHCY, PDSS1, TTK, SPTSSA, FNDC4, POLE2, KNTC1, PAXIP1, RPS6KA6, TBL1XR1, RACGAP1, ERCC6L, U2AF1, VSTM4, FIGNL1, DSN1, PACRG, RAD54B, IL33R, EXO1, CDCA7, MCM5, SLC37A2, SLC43A3, FANCD2, CHEK1, FBXO5, MELK, CENPM, CENPN, ENTREP2, CENPA, CHTF18, TIMELESS, SUV39H1, PRPS1L1, LRRC17, PHC1, FOXO1, FANCA, ASF1B, CHAF1B, SEMA3E, IRS1, ZIM2, KCNK5, POPDC1, KIF20A, CPT1A, NCAPG, GCHFR, INTS7, NUF2, CENPE, CDK1, MAGI1, PEG3, POC1B, ALMS1, SYT17, CCNF, ZMYM3, SGO2, NPNT, FITM1, MIS18BP1, RBL1, MCM2, H2AC16, MYBL2, CTSC, MACIR, KIF2C, NCAPD3, CCNE2, NEK2, SKA2, DUT, H1-10, NTN1, L3MBTL2, ZNF704, DCAF4, CAP2, CCNB2, RAD51, FOXO4, WDR31, NMRAL1, MBD4, STMN1, PHEX, KIF18B, MCM8, WRAP53, SOX12, RAD18, TMEM54, DMRT2, PRIM1, MTBP, DDX11, EME1, TRIM37, LBR, SMCHD1, GJC1, LIX1, CLCN5, KIF11, CCDC138, NUSAP1, MSH6, SUV39H2, CAD, TYMS, CDCA5, BRIP1, CNKSR3, JAM3, PLK4, CYFIP2, TRO, SPC25, NET1, RRAGB, ELOVL3, PRPS1, RFWD3, AURKB, KNSTRN, ECT2, CNKSR2, DOCK10, PCNA, MCM10, MERTK, POLD2, ATP2B1, PRTG, ESCO2, PPIH, NETO2, SMC2, MCM4, FBL, PSIP1, NUP43, BLM, AGTR2, SLC8A1, SERTAD4, TFAP4, LMNB1, NME4, ZWILCH, NSL1, NCEH1, CDC6, STX11, CEP41, H2AZ2, PFAS, PLK1, CEP55, CPA5, MAD2L1, XKR5, AURKA, TROAP, PTPRD, PASK, DNMT1, MCM6, REEP2, H1-5, CEP57L1, CDCA8, BLNK, CEP72, GRB10, CPA4, NCAPD2, HIRIP3, FAT4, CNOT9, CKS2, PIMREG, COL26A1, HROB, HMGB2, CENPF, PBK, GCNT1, DLGAP5, CRLF3, CKAP2L, SLC16A12, SPARCL1, CASP7, CCNE1, MCM3, PPIL1, ELOVL6, DCK, GSR, FBXO10, CDCA2, MEAF6, CDC20, PPAT, MED30, TMPO, ARHGAP19, DNA2, TMEM171, ASPM, PRR11, SPATS2L, BEND6, POLE, NCAPH, MYF5, FEN1, MNS1, PDE4D, H2AZ1, SGF29, SYT7, SPAG5, HJURP, EPOR, CHIC1, DCPS, OSBPL6, IDH2, CHD7, DCTPP1, SKP2, TPX2, ARMCX2, NUP160, GRIK1, CNIH2, H2AC12, ACTL6A, HMGN2, PEG10, BUB1, CCNB1, RFC5, DEK, POLA2, DBF4, LGR5, HAUS5, POLA1, PROX1, POLD1, TJP2, SGO1, H1-1, SYTL2, GCNT4, H2AC13, ESPL1, MCM7, KIF22, CDC25C, PRKCH, CIP2A, IFRD2, PARPBP, TOP2A, KIF18A, TCERG1L, TACC3, RPA2, CCDC15, BIRC5, BUB1B, NEIL3

Column: 41467_2017_1200_MOESM5_ESM.xlsx-Table_S2-Unnamed_1
Caption: data set published by Geng et al.35, profiling DUX4 lentivirus transduced human myoblasts after **2**  Supplementary Dataset 2
Genes (99): MBD3L3, SSU72L5, TRIM51, TRIM64, DYNLL2, PRAMEF12, ZNHIT6, NEUROG2, NXF1, ZNF622, SSU72L6, RAB6B, TPRX1, TRIM43, PRR4, GTF2F1, PRAMEF9, ART3, SIAH1, ZNF217, TRIM43B, PRAMEF4, PRAMEF13, KBTBD8, PANX2, DBR1, LEUTX, H3Y1, HOXB2, ZNF296, SPTY2D1, SSU72L2, SOX9, H3Y2, DYNC2H1, PRAMEF1, SRSF8, PRAMEF7, PRAMEF8, PRAMEF14, EGR1, PRAMEF20, BZW2, KCNH4, PRAMEF2, PABPN1, SSU72L4, CCNA1, HNRNPCL3, TRIM49B, RFPL4B, KHDC1, OR2T34, HNRNPCL2, ODC1, CA2, ZC3H11D, DEFB103A, HBA2, BORA, MBD3L5, RFPL3, DDIAS, MBD3L4, TMEM185A, PRAMEF15, PRAMEF10, NEFM, RFPL1, SLC2A3, PRAMEF11, KLHL15, TFIP11, ZNF280A, FBXO33, TRIM49D2, BAMBI, TRIM48, SLC34A2, HSPA2, RFPL2, KHDC1L, ALYREF, HSPH1, FAM90A22, MBD3L2, ZNF705A, H3C15, ZSCAN5B, TRIM64C, PNP, TRIM49D1, HBEGF, HSPA1A, ZSCAN4, FAM90A7, AKAP17A, CWC15, TRIM49

Column: 41467_2017_1200_MOESM6_ESM.xlsx-Sheet1-Unnamed_1
Caption: strongly induced target genes, we performed differential expression analysis to derive a set of **3**  Supplementary Dataset 3
Genes (294): TIMELESS, ESCO2, MYF5, PLK4, WDR31, PPIL1, CCNE2, LIX1, ESPL1, RPS6KA6, ASPM, GJC1, TMEM54, ZWILCH, SOX12, DNMT1, HROB, CCDC138, CENPN, TACC3, MTBP, SGF29, HJURP, ZNF704, POLA2, SLC8A1, CDK1, MC4R, KCNK5, ALMS1, CEP55, KIF18A, PDSS1, PARPBP, ELOVL3, STX11, TOP2A, COL26A1, SLC16A12, ZIM2, MCM10, DBF4, U2AF1, NETO2, CDC20, PRTG, SPC25, FIGNL1, FOXO1, MED30, PACRG, KIF20B, WRAP53, INTS7, FANCD2, KIF20A, MYH10, H1-1, ASF1B, DCTPP1, FBXO5, CDC6, CHEK1, CASP7, TFAP4, MELK, IQGAP3, TBL1XR1, MERTK, PFAS, CNKSR2, MCM4, BEND6, ARHGAP19, DOCK10, CCNB1, CAP2, FBL, L3MBTL2, NET1, TROAP, IL18RAP, LBR, DLGAP5, ARMCX2, NCEH1, NME4, TRO, MSH6, SEMA6B, NCAPG, PLK1, FOXM1, BUB1B, CDCA5, REEP2, PAXIP1, AURKA, NCAPD2, SPATS2L, HAUS5, PDE4D, ACTL6A, CHIC1, MCM5, JAM3, NPNT, PCNA, HIRIP3, KNTC1, SMS, GRB10, TMPO, RAD54B, DDX11, MAD2L1, SKA2, NUSAP1, KIF11, MCM2, ERCC6L, RFWD3, POC1B, CPT1A, CENPA, IRS1, GCNT4, CIP2A, SLC25A13, POLD1, SUV39H1, PRPS1, NUF2, SLC43A3, TJP2, CDCA2, CEP72, KIF18B, RAD51, GCNT1, CCNB2, MEAF6, IL33R, CENPI, POLE2, SYT17, TCERG1L, SGO2, NUP160, POLD2, MYBL2, DCAF4, CENPM, DSN1, MACIR, RRAGB, RAD18, IDH2, NMRAL1, H1-5, MTHFD1L, CYFIP2, BLNK, LRRC17, SMCHD1, TRIM37, KIF2C, CCNE1, HMGB2, CPA4, TPX2, ECT2, CCNA2, EPOR, PHC1, IGSF3, SPARCL1, KIF15, FBXO10, TK1, CHTF18, PBK, DMRT2, DCPS, DNA2, H2AZ1, CENPF, FEN1, POLE, CDCA7, CNOT9, BUB1, CTSC, CNKSR3, EME1, CPA5, BRIP1, ELOVL6, SLC37A2, RFC5, STMN1, PSIP1, CEP57L1, MIS18BP1, SPTSSA, CEP41, H2AZ2, NUP43, CDC45, FANCA, PPAT, DUT, NCAPD3, MNS1, TTK, CKS2, PEG10, NTN1, SPAG5, DEK, H1-10, FNDC4, PRIM1, MCM7, RACGAP1, OSBPL6, PASK, BIRC5, VAT1L, SGO1, RPA2, SMC2, FOXO4, SYCE2, SKP2, XKR5, POLA1, PIMREG, PPIH, ATP2B1, SEMA3E, ZMYM3, CDC25C, CHAF1B, NEK2, TYMS, PTPRD, DCK, VSTM4, KNSTRN, LMNB1, CHD7, PRKCH, POPDC1, TMEM171, LGR5, GSR, CCDC15, MCM8, NCAPH, CLCN5, SYTL2, IFRD2, FAT4, CENPE, SUV39H2, GCHFR, SERTAD4, DTL, MCM3, MBD4, NSL1, HMGN2, ENTREP2, FITM1, AURKB, CNIH2, NEIL3, KIF22, EXO1, GRIK1, PROX1, PHEX, BLM, MCM6, AGTR2, PRR11, CAD, CRLF3, CKAP2L, CCNF, AHCY, RBL1, CDCA8
